Gene lists read by software from the paper's tables and supplementary files (Rummagene). Names were converted to human gene symbols, whatever the organism studied; row order is not kept.

Genes (62): SEZ6L2 RPL23 PNRC1 DYNC1H1 PEG10 TAGLN3 SERINC1 HLA-E NOVA1 SYT1 BTG1 ELAVL2 ITM2B ARMCX3 SOX11 PON2 EIF4A2 RPS20 TERF2IP NREP NRXN1 SPARC ANK3 CALCOCO1 TCF4 ATP1B2 IGFBP5 PTPRZ1 SEMA6A NTRK2 DDX5 ZFP36L1 WSB1 INSM1 ELAVL3 CD24 ZBTB18 KLC1 SYP SOX4 TTC3 NR2F1 SCARB2 SCN3A RFX4 BEX2 RTN1 BASP1 SFRP1 MARCKS SENP7 MLLT11 ABCA1 CALCOCO2 DCX VIM CLU MAP1B SOX9 PCSK1N ZNF608 QKI
Column: 41467_2025_66371_MOESM3_ESM.xlsx-INSM1_signature_gene_list-Supplementary_Data_1_INSM1_signature_gene_list

Genes (6): GAPDH KDM5B INSM1 TCF4 SOX4 KDM3A
Column: 41467_2025_66371_MOESM6_ESM.xlsx-Fig_5a-Unnamed_31; 41467_2025_66371_MOESM6_ESM.xlsx-Fig_S8a-Unnamed_31

Paper: PMC12764576
